Paper: PMC12369233
Gene lists read by software from the paper's tables and supplementary files (Rummagene). Names were converted to human gene symbols, whatever the organism studied; row order is not kept.

Column: 41065_2025_Article_537.nxml-Table_1-Target_gene
Genes (5): JUNB, DUSP1, FOS, GAPDH, NR4A2
